Paper: PMC10317833
Gene lists read by software from the paper's tables and supplementary files (Rummagene). Names were converted to human gene symbols, whatever the organism studied; row order is not kept.

Column: 41375_2023_1932_MOESM1_ESM.docx-0-Antibody
Caption: Lyric System (BD Biosciences, La Jolla, CA), using the antibodies listed in Supplementary Table **1**  Supplemental Table 1
Genes (24): FOXP3, CCR7, CCR6, CD8A, CXCR3, CD86, PTPRC, CD28, CCR4, CD19, CD24, KLRB1, CD80, B3GAT1, IL3RA, CD27, NCAM1, CD14, CD38, IL7R, FAS, PECAM1, ENTPD1, CD4
